Gene lists read by software from the paper's tables and supplementary files (Rummagene). Names were converted to human gene symbols, whatever the organism studied; row order is not kept.

Genes (7): ITGA6, PTEN, GATA2, PBX1, ADGRG1, RUNX1, MYC
Column: 41408_2021_Article_457.nxml--Gene
Caption: A number of gene targets are upregulated by EVI1 (Table **2**)  Transcriptional targets of EVI1MYCBcL-xLGPR56ITGA6c-FosPBX1GATA2C/EBPαRUNX1PTEN

Paper: PMC7985498
